Paper: PMC10265918
Gene lists read by software from the paper's tables and supplementary files (Rummagene). Names were converted to human gene symbols, whatever the organism studied; row order is not kept.

Column: 12964_2023_Article_1150.pdf-30-Unnamed_0
Genes (32): SLC39A14, PSME2, ALCAM, TNFAIP2, STAT5A, HK2, CRTAC1, HLA-C, AKR1B1, ACSL3, FNDC3B, PSME1, HLA-B, SOD2, SERPINE2, GBP1, B2M, ATP2B1, ISG20, DNAJA1, DTX3L, GFPT2, FAM162A, FTH1, HLA-A, ANKH, EGFR, ICAM1, GBP2, CD82, APOL2, PTGES

Column: 12964_2023_Article_1150.pdf-31-Unnamed_0
Genes (24): NFKB1, NMI, PLSCR1, THBS1, IFI35, PTGS2, WARS1, UACA, PSMB9, SLC2A1, TAP2, NFIA, TRIM25, TAP1, VCAM1, PML, NOS2, SLC3A2, TENT5A, MMP3, SMS, IFIT3, NFKB2, SLC16A3

Column: 12964_2023_Article_1150.nxml--Name
Genes (57): PLSCR1, IFI35, SERPINE2, HLA-A, GFPT2, GBP2, SLC16A3, ALCAM, STAT5A, GBP1, DNAJA1, AKR1B1, TNFAIP2, ICAM1, HK2, HLA-B, MMP3, APOL2, SLC3A2, CRTAC1, UACA, PTGES, TAP2, VCAM1, NFIA, TRIM25, PML, ISG20, NFKB2, SLC2A1, HLA-C, FTH1, PSME2, SOD2, WARS1, DTX3L, SLC39A14, ANKH, ACSL3, PTGS2, EGFR, TNF, SMS, PSME1, NFKB1, CD82, TAP1, FNDC3B, FAM162A, NOS2, ATP2B1, B2M, NMI, PSMB9, THBS1, IFIT3, TENT5A
